Paper: PMC11373733 (part 3 of 4)
Source: Rummagene, which extracts columns of genes from supplementary tables. Genes are given as human symbols even where the study used another organism, and not in the table's order.

Column: ABR-13-34_Suppl1.pdf-186-F2R
Genes (41): ACACA ACTR8 ARHGEF5 CDA CRIPT DCP2 DDX1 EIF4E EVPL GBP1 H1-2 HCCS IER3 INTS1 LANCL2 MARS1 MATN3 NAP1L4 NMU PGBD2 PHKG2 PNP PODNL1 POP5 RAB25 RNF7 SDC1 SF3B5 SLC25A10 SLC37A1 SPATS2L SRFBP1 TCEA1 TGIF2 TMED4 TNFRSF4 UFM1 UGGT2 WDR33 ZNF341 ZNFX1

Column: ABR-13-34_Suppl1.pdf-187-SDF2L1
Genes (41): AAR2 AREG C12orf43 C14orf119 C5orf58 CCM2 CLDN2 COG2 COL5A2 COX6C CTAGE15 CTU2 CXADR DBNDD1 ENO4 GALM GFM1 H4C11 H4C8 MFAP2 MGST2 MRPL16 MVD NABP1 NEB NECAP2 NHLRC3 PTCD3 RAP2A RNF43 SLC25A43 SLC8B1 SUPT20H TMEM44 TNFSF4 TRUB1 VPS16 VPS50 ZBTB12 ZNHIT3 ZNRF2

Column: ABR-13-34_Suppl1.pdf-188-LOC105373
Genes (38): ACAP2 ADAT1 B4GALT3 CCNQ CDK6 CLEC4E COPG1 CRLF3 DIAPH1 GLTPD2 GTPBP10 IER3IP1 L2HGDH LAD1 LAMP3 MAPK15 METTL4 MRE11 MRPL4 MYL12A NOX4 NUP153 PTP4A2 RAB6A RALB RPGRIP1L SCLY SLC11A2 SLC44A1 SRRT SUDS3 TFAP4 TLK2 TMEM158 U2AF1 UCKL1 XRCC3 ZNF35

Column: ABR-13-34_Suppl1.pdf-189-UQCC3
Genes (38): C1orf174 C4BPB CLRN3 DNAJC25 DNPH1 FERMT1 FSCN1 GBP5 GCN1 HOMER1 HOOK1 HPDL IL20RB KIF2A LBX2 LY6E MEN1 MITD1 MNMIP1 NFKBIB NICOL1 NOC4L NOMO1 OSTF1 PLXNA3 PPP1R35 PRDM1 PROCR PRPF38A PYCARD SFN SLIRP SPHK1 SRC SSX2IP TBC1D10B TCERG1 TRPV4

Column: ABR-13-34_Suppl1.pdf-190-COPZ1
Genes (43): ABTB2 ADGRG3 ALG5 C18orf21 CBLC CCL15 CEBPZ G6PC3 GDA GORAB HCAR2 HOXA1 MISP MLKL MRPL28 NAMPT NCF2 NEK3 NIPA1 NRCAM PDZK1IP1 PLEKHB2 PNKD PSMC3 PWP2 RHPN2 SARS2 SERAC1 SFXN4 SLC39A7 SLC75A1 TADA1 TCTN3 TM9SF2 TMEM177 TMEM26 TRAF4 TRAP1 TUFM UBN1 VDAC1 ZNF189 ZNF318

Column: ABR-13-34_Suppl1.pdf-191-TRIM28
Genes (36): ADAM8 AHRR C2 C2CD3 CASP6 CEBPB CNPY2 CTAGE9 DDIT4 ERP44 FBXL6 GAN GARIN5A GNLY H2AC25 KCNK13 LSM6 LSR MORC4 MRM1 MRPS24 NCOA5 NRM P2RY2 PDCD2 PTPRE SAMD5 SAT1 SEZ6L2 SLC12A8 SLC27A4 STT3B TPGS2 TTLL12 WDR55 ZNF706

Column: ABR-13-34_Suppl1.pdf-192-FGD6
Genes (40): ADAR ALDH18A1 ALG2 ARPC4 ATR CD300LF CEACAM6 CHRNA5 CSNK1G1 CXorf38 ENC1 FPR2 G6PD GJB3 GPC2 H2AC11 HOXB6 HPS3 IGF2BP2 KPTN MAL2 MCTS1 NDUFAF6 OXTR POC1B PRKCI RNF186 SERPINB9 SND1 SOX9 SSR3 SUCO TM9SF1 TOP1MT TOR3A TTC5 TXNDC17 UTP11 ZNF217 ZNHIT2

Column: ABR-13-34_Suppl1.pdf-193-LOC105376
Genes (41): ABCA12 ACBD5 APOBEC3B BFAR CEP250 CFAP119 CHCHD1 CTLA4 DDX54 DNAAF4 ELF3 FAM81A FANCF GNPNAT1 IMMP1L MRPL52 NAXE NEDD1 PAX8 PHTF2 PIGA PSMB9 RRN3 SATB2 SIM2 SIRT6 SLC38A6 SLC39A9 SMARCA4 TAP2 TMCO1 TNIP3 TRIM24 TSEN34 TSPAN17 WDR54 YAE1 ZDHHC16 ZFP69B ZNF525 ZNF697

Column: ABR-13-34_Suppl1.pdf-194-LOC112268
Genes (41): ABHD17C ACLY ACP5 ARHGAP27 BAIAP2L2 BATF C2orf15 C7orf25 CNN2 COL4A1 DNASE2 HOXA10 HSD17B10 ICMT KLF5 LARP4B MNX1 MYH14 PDZD8 PFAS POLR2K RABGGTB RPL39L RRBP1 SLC25A17 SLC5A3 SMG8 SPICE1 SPRING1 SUSD1 SYNJ2 TAF1B THOP1 TNFRSF21 TNFSF11 TRAF7 TSEN54 TUFT1 ULBP3 VTI1A ZNF714

Column: ABR-13-34_Suppl1.pdf-195-USP10
Genes (41): ANKRD39 C2orf69 CCDC163 CEP20 CFAP20DC CIB1 CTAGE6 DCK DHX8 DSG2 DYNLL1 EIF5B FAM50A FANCC HRAS ICAM5 IER5 IFT25 KRT8 MDM2 MRPL11 MRPS2 MRPS26 MRPS34 NRARP NRBF2 OSER1 POLG PPP4R3B PPP6R3 RBM42 RCCD1 SLC16A6 SP3 SPR STEEP1 TFAP2C THEM6 TPMT TRIM29 YES1

Column: ABR-13-34_Suppl1.pdf-196-MUC3A
Genes (43): APOC1 CASP3 CDYL2 DOCK5 DUSP12 EI24 EREG HNF4A INTS2 LMAN2 MAPKAPK5 MCTP2 MDFI MICAL2 MIS18BP1 MLEC NIF3L1 NIT2 NLE1 OLR1 PMS2 POMK PPHLN1 PRXL2B RAB7A RP9 SACK1B SHKBP1 SLC12A7 SLC35F2 SLC39A8 SRPRB TBK1 TMED5 TMEM258 TOP3A TOR2A TTC27 TXNRD1 WNT5A ZDHHC12 ZNF146 ZNF598

Column: ABR-13-34_Suppl1.pdf-197-HNRNPA3
Genes (40): ANXA4 ATG3 B3GALT6 BBLN CLEC4A CORO2A CPSF4 DDX41 EDC3 EPB41L5 FOXP3 FURIN GMEB1 GNB1L HK2 HMGN2 IL17RB INAVA KIAA1217 LAMA1 LAMTOR2 LCN2 LIF MEA1 MRPL37 MRPL49 MRPS15 PAM16 PASK PSMC1 PSMD6 RBCK1 RELB SEC61B SMYD3 TNS4 TOR4A UQCC6 ZBTB33 ZNF888

Column: ABR-13-34_Suppl1.pdf-198-ELOVL1
Genes (40): ABCB10 ADSL AMZ1 ARFGEF2 ASB6 ASS1 ATAT1 CARS1 CCDC15 CYB5R2 DDX11 DOLPP1 EFCAB11 FCER1G FGFR4 GATAD2A GNPAT GPHRB H2AC20 H2BC5 HNF1A MTMR2 PLEK2 PLXNA1 POLR3F POLR3G PPP2R5D R3HDM4 RAB19 RAB8A RCOR1 RPS6KA4 SH2D2A SLAMF8 SLC25A33 STYXL1 SULT2B1 TFB1M TIGD1 TMEM265

Column: ABR-13-34_Suppl1.pdf-199-ARMT1
Genes (36): AIMP1 BAZ1B CAPN1 CENPX CHCHD3 CRCP CTAGE8 CXCL9 DDB1 DOLK DTD1 EARS2 FOXRED1 FRMD5 FUT4 GNA15 IGFBP3 LYG1 MAD2L2 MED8 MYL12B NSF PABPC1 POLH PSTPIP2 QPCTL SLC12A9 SLC2A6 SLC39A4 SLC7A11 SMARCC1 STAMBPL1 STRBP TREM1 WIPI2 XIAP

Column: ABR-13-34_Suppl1.pdf-200-SMYD5
Genes (42): ADGRE2 ALG1 ANKS6 ANP32B AXIN1 BCL2L11 C2CD4A CAMKMT CHMP2B CHMP5 COASY COXFA4L3 EMC6 ERCC2 FAT1 FCGR2A KIN LIN7C LPCAT1 MAP7 MBOAT7 MKKS MOSPD2 PAK4 PDCL PURB RIMOC1 RITA1 RNF32 SELENOS SENP5 SLC19A1 SNORC SNRPA SNRPD2 SPTBN2 TBCE UBA1 WDR77 ZC3H12A ZDHHC13 ZP3

Column: ABR-13-34_Suppl1.pdf-201-ZNF593
Genes (40): AAGAB ACOT7 BRCC3 CAPN12 CCND1 DBF4B DMXL2 DNAJC16 FBXL18 FPGS GPR35 GSPT1 GTF2A2 H2AZ2 IFT56 LRRC61 MARCKSL1 MEAK7 MIOS MRPL58 NME2 NOP16 NPLOC4 PAG1 PANX1 PITPNM1 PLA2G4A PMPCA PTPN12 PTS SDE2 SF3B2 SFMBT1 SLC28A3 SLC31A1 SSNA1 TAF5 TIMM8B UBE2N ZMYND15

Column: ABR-13-34_Suppl1.pdf-202-ST20
Genes (42): ABHD12 ABHD16B AP1S3 APOBEC3B ARCN1 ARHGEF35 CCDC142 CD2AP COMMD9 CTAGE4 DIP2B GOLPH3 IL23A LCN12 LMO7 LRRC45 LSM7 LTAP1 MDK MEX3D MMP10 MPZL3 PCGF1 PES1 PGF PRRC1 PSMB8 SIGLEC12 SLC35H1 SRGAP1 SRP72 TBC1D22B TIGD2 TMED1 TMEM170A TMEM45B TRIM27 TTLL5 USP32 WRAP73 ZBTB41 ZSWIM1

Column: ABR-13-34_Suppl1.pdf-203-VKORC1L1
Genes (39): ACER3 ATP1A1 CARMIL1 CCL3 CCNK CEP152 DDRGK1 GLS H2AC8 HENMT1 HKDC1 HSPBP1 IVNS1ABP KMO LAMB3 LRRC8B LYPLA2 MRPL22 MRPS23 MTFP1 MTFR1 MYDGF MYLK4 NUP62CL OSCAR PFKP RASAL2 RLIM SEC23B SLPI SRD5A3 SRI SRSF10 STAT1 TTI2 USB1 VANGL1 YEATS4 YTHDF3

Column: ABR-13-34_Suppl1.pdf-204-SMIM13
Genes (43): ABCF3 ACBD6 B4GALT5 BBC3 CATSPERQ CD274 CEP72 COMMD4 CYBA ETV6 FAM110A GDF15 GPX1 GRHL3 H2BC8 H4C12 HEATR3 INTS4 KRT18 LSM2 MAD1L1 MRPL51 MTDH NCLN NIBAN2 PIP5K1A PKP3 POP4 RBM15 SAA1 SNX32 SPINT2 ST14 STK4 SURF6 TBL3 TMEM216 TRIM11 VAC14 VIL1 WBP2NL ZMPSTE24 ZNF93

Column: ABR-13-34_Suppl1.pdf-205-PRICKLE3
Genes (41): AHCTF1 ARMC10 ATP6AP1 ATP6V1A CEACAM7 CELSR3 CEP135 CHI3L1 CSNK2A3 CTSC DGUOK EXOSC10 GPI HILPDA KBTBD2 KDM1A LIG3 LRPPRC MAPK13 MARS2 METTL5 MIIP MOV10 MYO7A NAGS OAS3 P4HA1 PAPOLA RHPN1 RPIA RSRC1 SPATA2 SRM TNFRSF11B TP73 TRIT1 TSR1 UBE3D VDR VPS33A ZNF239

Column: ABR-13-34_Suppl1.pdf-206-NABP2
Genes (35): ACBD7 AK2 AKAP5 ATP6AP2 BTBD1 C1GALT1 C5orf22 CAP1 COPS5 DCLRE1A DRG1 E2F6 HELZ2 HSPA8 INTS14 MACC1 MRPL30 MRPS16 MYB MYD88 NAT9 NDRG3 NSFL1C PABPC1L POLR2J PPAN PREP RIBC2 RUNX1 SMARCD1 SMYD2 SPAG1 TMEM87B YOD1 ZNF587B

Column: ABR-13-34_Suppl1.pdf-207-CWF19L1
Genes (40): AGMAT ANAPC10 ANGPT2 ARHGAP8 CDCA7 CDK2AP2 COPG2 DDAH1 EMC10 EPCAM EYA3 GSTP1 LRRC1 LTBR MAK16 MAP3K9 MED30 MYEOV NOXO1 PDCD10 POLR1G RIC8A RNF168 RNF34 RPS21 S100A16 S100A3 SCARB1 SFR1 SIKE1 SLC35B1 STOML2 TRPC4AP UBASH3B VEGFA VPS26A YIF1B ZMYM1 ZNF468 ZNF562

Column: ABR-13-34_Suppl1.pdf-208-PLAA
Genes (40): ACP1 ADAM12 BRI3BP CDC27 CIAO2A CLDN3 CSNK2A1 DNAJA3 ETV7 EXOSC8 GEMIN6 GTF2H1 H2BC4 HCN3 HMGXB3 ILDR1 KDELR1 LCLAT1 LCOR MAP4K4 NARS2 NLK NUTF2 PHF5A PRRG4 PTPN1 RALGAPB RIF1 RPP38 SELENOF SHMT2 SKA2 SRP54 TDRKH TMEM68 TRIM14 YDJC ZDHHC9 ZNF121 ZNF600

Column: ABR-13-34_Suppl1.pdf-209-PEDS1
Genes (42): AATF ABT1 AGPS AIRIM AP2B1 ARPC3 CBX4 CDC23 CENPO CHPF EIF4E2 ELK1 EXT1 FARSB HAVCR2 HNRNPM HSF2BP IPO7 LEO1 LIPG LMTK2 LRRC57 MED4 MRPS35 ODC1 OSM PERP PEX13 PHF20L1 POLR3C PPID PRORP RBIS RUSC1 SELENOH STK38 TAF11 TARS2 TEDC1 TLCD1 UBXN4 UNC5B

Column: ABR-13-34_Suppl1.pdf-210-PDAP1
Genes (43): ADPGK APAF1 APEX2 ARF4 ATP13A2 BOLA3 CCL4L2 CEP128 CHUK CIT CLCN5 CNPY3 CXCL10 DYNLT1 EIF2B5 EML4 FNTB FUOM GAS2L3 HCAR3 HSD3B7 IPPK KRT17 LRRC8D MARK2 MSH6 NECTIN1 PAWR PFKFB4 POLE PRR5L PYCR1 RAD9A REEP4 RIOK1 SKIL SLC50A1 SLC7A1 SNW1 TIMM10 TRA2B UTP15 WDR74

Column: ABR-13-34_Suppl1.pdf-211-UNG
Genes (39): ABCC10 ABITRAM BOLA2 CANX CAPG CASKIN1 CDK12 CDK7 COX19 DCLRE1C EIF3M ERAL1 F11R GAPVD1 GLMN GRB7 H2BC18 HMGA2 KIF3B MAIP1 MET MRPL2 MTX2 NCSTN NDFIP2 NOM1 SCRIB SLC25A15 SLC25A24 SLC38A12 SOX4 SPATA33 TGDS TMEM141 TNFRSF10A TNPO3 TOMM6 TPM4 ZNF765

Column: ABR-13-34_Suppl1.pdf-212-DCAF7
Genes (34): ADAMTS12 ARSL ATP2C1 CCDC73 CD58 CLDN12 DLK2 ENY2 GCHFR GDI2 GTF3C4 HMGA1 HPRT1 IARS1 M6PR MED14 MICB MOSPD1 NCR3LG1 NDUFS6 OVOL1 POLR3A PSMD3 RAC3 RCE1 SNX5 SPG21 TET3 TMC7 TMT1B UPF3B UQCC4 USP6NL ZNG1B

Column: ABR-13-34_Suppl1.pdf-213-FANCM
Genes (36): AP5Z1 BPNT1 CACUL1 CCDC18 CISD2 CLTA COL7A1 COPB2 DAZAP1 DBI DCUN1D5 ENTPD7 FBXO4 HPS5 INIP LRRC59 MRPL42 MSX2 NUP42 OAZ3 POGK PSMD5 PTPN2 SACK1H SIGMAR1 SMARCA5 TCF20 TMED2 TMEM182 TMEM65 TOR1A TRAM1 UBD UGGT1 VIRMA YTHDF2

Column: ABR-13-34_Suppl1.pdf-214-PUF60
Genes (39): ACTR3B AQP9 AREL1 B3GNT5 CDCP1 CDKN2A CHTOP CIAO1 DDX49 DPY30 EIF3I ESCO1 GPRC5A GTF3C3 ILF3 IQGAP1 JPT1 KDELR2 KPNA3 MUC13 MYO1B NAE1 NFXL1 OPN3 OSTC OTUD4 PAXIP1 PRR7 RAB15 SLC11A1 SLC25A13 SLC25A40 TAPBP TNS3 TSG101 U2AF2 UBE2D1 USP31 USP37

Column: ABR-13-34_Suppl1.pdf-215-ACBD3
Genes (41): ADAM17 ALG6 AP1AR ARHGAP39 BATF2 CABLES2 CDK4 CEACAM3 CPSF6 DCUN1D1 EBPL EPSTI1 GABRD HMGB1 IDH1 MAN1B1 MANF MRPS28 NECTIN2 PDS5A PIGC PRSS22 RTCA SCO2 SENP1 SERPINA1 SLC4A11 SLC7A5 SORD SPINDOC SPTLC1 TARDBP TMX2 TPP2 TSPAN13 TYW1 UBFD1 USP43 WBP11 WDR18 YIF1A

Column: ABR-13-34_Suppl1.pdf-216-ADPRS
Genes (39): ACP2 B4GALT1 BCL2A1 CRYBG2 CTSD DDI2 DPM2 EEF2KMT EPHA2 EXOSC5 FAM220A FXYD5 GPHRA GTF2E1 HMGCS1 IDI1 JADE3 METTL13 MINPP1 MRPS10 NEK4 NOC3L NPM3 PARD6B PIK3CB PNPO PPFIA3 RNF6 RPUSD1 SEC61G SLC39A10 SLC9B1 SMC1A SPNS1 SS18L1 SSC4D UBE2Q1 UBQLN4 XPO6

Column: ABR-13-34_Suppl1.pdf-217-ORC2
Genes (43): ATP6V1B2 CARD14 CMC2 COA4 CTSV EAF1 ENTPD6 FAM199X FBXO6 GPR180 GTF2H3 GXYLT1 HIF1A HOXB9 HYOU1 ITCH JUP MAPK6 MAZ MFSD2A MMP9 MOCS3 MSANTD3 MYO6 NEK6 NEMP1 NIPA2 PGD PLA2G7 PMM2 PPP1CA PRSS3 PSPC1 R3HDM1 RCC1L RELT SCD SLC30A6 SLC52A3 SPOCD1 TBCCD1 TIPE2 VCPIP1

Column: ABR-13-34_Suppl1.pdf-218-MISFA
Genes (40): APMAP CHD1L CLTC CSNK2B CUL2 DHX33 DNAJC15 DTX3L EIF4EBP1 FASTKD1 FLVCR1 FOXN2 HDAC1 HSPA9 LTV1 MROH6 MSH5 MTPN MYCBP OTUB1 PANO1 PARP14 PSMB1 PSMD1 PTGES2 RNF138 SART3 SCNM1 SDS SLC35B2 SPTY2D1 TAP1 TGS1 TNFSF15 TOP6BL USP38 UTP20 WDR3 YARS1 ZNF28

Column: ABR-13-34_Suppl1.pdf-219-ADAP1
Genes (41): ABI1 ACYP1 AGFG1 CCNJ CEMIP2 CHML DEK DPAGT1 DTX2 EFNA1 ETV4 GCH1 GTF2IRD1 HM13 MARVELD3 MRPL48 NACC1 NELFB POLR1H PPT1 PSME2 PUM3 QSOX2 RRP1B SCLT1 SFT2D2 SLC35A2 TKT TMED9 TMX1 TRIM10 UNC93B1 UTP4 VARS1 VPS25 VPS72 VRK1 WDFY1 ZNF678 ZPR1 ZUP1

Column: ABR-13-34_Suppl1.pdf-220-BOLA2-SM
Genes (42): BAK1 BOLA2B C1GALT1C1 CAND1 CASP2 CD55 CDH3 CEBPG COA1 CYCS DDX55 DHFR EEF1E1 EIF4G1 ERGIC3 ESCO2 GRTP1 JRKL KDM1B MED17 MREG MYO19 NAA50 NOP10 NUP133 PIGT PSMD8 RMI1 RNPEP RPE RRP15 SBNO1 SERPINB8 SF3A3 SLC30A7 SNRNP200 SRD5A1 TALDO1 TMEM208 TP53RK VMP1 WASHC5

Column: ABR-13-34_Suppl1.pdf-221-RNF40
Genes (43): ABCF2 ADSS2 ANKEF1 APOC2 C1QBP COL10A1 CPAP CTNNB1 DCTPP1 DPP3 EFCAB10 ERFE FCGR1A GRN H2BC12 IPMK MCF2L2 MCMBP MELTF MRPL44 MRPS12 NCOA7 NKIRAS2 NLN NUP35 ORMDL2 PAIP1 PDCD2L PFDN4 POU2F1 PRCC PRMT1 PSAT1 RCN2 SERPINH1 SOD2 SRSF9 STRAP TMEM223 TNFRSF9 TTLL4 USP1 YEATS2

Column: ABR-13-34_Suppl1.pdf-222-HDAC2
Genes (40): AGTRAP ANKIB1 ATAD3B ATP2A2 BAX C1QTNF6 CAD CCDC51 CEACAM1 CLP1 CNNM2 COIL COMMD5 COMMD7 CTHRC1 G2E3 GDAP2 GLO1 IFNGR1 LRP11 MROH8 NETO2 NFS1 OTUB2 PFDN6 POLR1A PRRC2C RAB3IP S100A2 SEM1 SMC3 SNX22 SSR1 STK31 STK35 TOR1B TYMP UBE2W VBP1 ZNF749

Column: ABR-13-34_Suppl1.pdf-223-PHB1
Genes (43): ADIPOR1 ARMC6 CD276 CDK13 CFL1 CLCN2 CLNS1A CMTM6 DDX10 DROSHA E2F8 EIF2AK1 EMC1 EPOP HNRNPL HSPH1 LIMS1 MED27 MED6 MIMS1 MMP1 MRPS5 NCEH1 NCOA6 NUFIP2 OBI1 OLA1 PLEKHN1 POLR1F RAB10 RAD51D RBM28 RCN1 RNPS1 RPP25 SF3B6 TARBP2 TFB2M TNFRSF6B TRUB2 UBQLN1 YARS2 ZNF165

Column: ABR-13-34_Suppl1.pdf-224-YWHAB
Genes (41): ARL6IP1 BMAL2 CASK CIAPIN1 CNOT6 DDX47 EGFL6 FADD GRIN2D GTPBP2 HNRNPR HOXB7 MAP3K13 MFSD12 MRPL12 NT5C3A NTMT1 NUP160 NVL PDCD5 POLA1 POLD3 PPP2R2A PRDX4 PSMC3IP RAB42 RB1 RNF2 RPL22L1 RTN4R SLC1A5 SPP1 SRSF2 SRSF3 TCOF1 TNFRSF10A TP53BP2 TPRKB TRIM15 YWHAG ZNG1E

Column: ABR-13-34_Suppl1.pdf-225-MRRF
Genes (42): AARS2 ARFGAP1 CUL4A CXCL2 DDX23 DPH2 E2F5 EIF3J EVA1A FKBP1A GZMB HNRNPF IPO9 MAGOH MAP2K1 MAPRE1 MESD MSTO1 NPC1 NT5DC2 ORC5 P2RY6 PLAGL2 PLBD1 POLR3K PYCR3 RBM12B RPAP3 SLC25A19 SLC39A6 SMG7 STARD7 SUPT16H TAF1D TMEM209 TPR UBE2V1 UFD1 UTP25 VMA12 XRCC5 ZBED4

Column: ABR-13-34_Suppl1.pdf-226-LOC101929
Genes (43): BMP8A CBX8 CDC5L CHD7 CXCL5 CYP27B1 DESI2 DIAPH3 FANCE FBXL19 FBXO22 GTF3C5 IKBIP IKBKE KYNU LARP4 LSM4 MORC2 MRPL36 MTF2 NAA40 NSUN5 PALB2 PDIA3 POLR2G PPP1R13L PRIM1 PSENEN PSMC6 PSMD10 PSMD4 PTK7 RNF19B RRP12 RTEL1 SCAMP3 SMPD4 SMS TMA16 TSFM UBAP2L YME1L1 ZNF761

Column: ABR-13-34_Suppl1.pdf-227-ZBTB9
Genes (43): ADNP ARF1 ATP6V0B AUP1 BLZF1 CCDC137 CYP51A1 DDI2 DDX18 DDX21 E2F2 EBP ELAVL1 EPRS1 ESF1 GLMP GMCL1 GPRIN1 LBHD1 MCM5 MIX23 NBN NR2C2AP NSMCE2 NTAQ1 PDCD11 PLEKHG4 PLIN3 PPFIA1 PROSER1 PSMD7 RAC1 RINT1 SHQ1 SMC6 SP6 SPIN4 TFAP2A TIMM50 TMEM267 UCHL3 USP42 WDR46

Column: ABR-13-34_Suppl1.pdf-228-SNHG1
Genes (40): ABCF1 ANKLE2 APTX BUD31 CEP76 CRNKL1 CTSZ DDOST DLEU7 ERH FANCA FLVCR2 H2AC19 HMGN1 IGF2BP3 IL4I1 IRAK1 ITGA2 LAPTM4B LRRC42 LYN MED19 MED20 MMP14 NUFIP1 NUP188 PHF6 RARS1 SANBR STT3A SUGT1 TEFM THOC3 TIMCC TM9SF4 TMEM69 UBE2Z WRAP53 ZNF724 ZW10

Column: ABR-13-34_Suppl1.pdf-229-PIK3AP1
Genes (43): AHCY AP1S1 BAG4 CEP295 CFAP298 COQ2 DPP9 GCLM GEMIN2 GNL3L GTF3C2 H2AC18 HDIP1 HGH1 INTS13 KIF26B KLHL12 LCORL MAD2L1BP MIF MRPL9 MRPS30 MYO1E NT5C2 PDZD11 PGP PPIB PPP5C PUSL1 RAD23B RAD54B RTKN SLA2 SMG9 SPRY4 STAU1 TMEM41B TMEM60 TULP4 WDR53 ZNF124 ZNF195 ZNF473

Column: ABR-13-34_Suppl1.pdf-230-ATXN7L3
Genes (42): ATP6V1F BOP1 BRMS1 BRWD3 BZW1 CHRNB2 CLDN1 CLDN4 DHX37 DIS3 ERI1 FAAP24 FUBP1 GANAB HSPA4 IMP4 ITGB3BP IWS1 LRWD1 METAP1 METTL2A NAA25 NOL6 PDCL3 PHLDA2 PKP4 POLR1B POLR2H PTMA RALA RDH11 RRS1 SINHCAF SLC4A1AP SMNDC1 TBL1XR1 THOC2 TPD52L2 TTPAL TWF1 TXN TXNDC12

Column: ABR-13-34_Suppl1.pdf-231-SLC7A7
Genes (42): AFG2B B3GNT4 BMS1 BTG3 CCDC167 CCDC43 CENPP CEP83 COPA COPB1 DUSP11 EIF2B2 EXOSC4 GMPS GORASP2 HAUS1 HS2ST1 LOXL2 METTL1 MMACHC MSI2 NCBP1 NOLC1 NR6A1 NUP43 NUP85 PDIA6 POP7 PRMT5 RPL26L1 SLX4IP SMOX SURF4 TAF1A TBC1D2 TMEM62 TMSB10 TNFRSF10B UBAC2 UTP14A ZBTB35 ZSWIM4

Column: ABR-13-34_Suppl1.pdf-232-GAR1
Genes (43): ACAN ANXA2 ATP1B3 C11orf98 C1orf53 C21orf58 CARNMT1 DHX34 EIF4A3 FASTKD3 FTSJ1 GLRX3 GOLT1B GRWD1 GTF2F2 H3C4 INHBA KARS1 KHDRBS1 LSG1 LSM5 LYPLA1 MCUR1 NXT2 PDIA4 POFUT1 PPA1 PRELID1 PRMT3 PSEN1 REXO4 RNFT1 RUVBL2 SELENOI SLC5A6 SNX10 SUZ12 THOC6 TMEM38B TMPO TOR1AIP2 TRMT10C ZC3HAV1L

Column: ABR-13-34_Suppl1.pdf-233-LIG1
Genes (43): ABHD11 ACTR2 ADORA2B AGRN ARL5B ARPC1B CCDC34 CD46 CFAP157 CLIC1 DAGLB DNAJC7 DNTTIP1 EIPR1 FARSA FSAF1 GET4 GMFB GRHL1 GSS HAUS6 HSP90B1 IFI30 KRT15 MRPL15 MTA2 NUP93 NUP98 PDCD6 PRDX1 ROMO1 RRP9 SERBP1 SLC25A39 STK3 TAF5L TBL2 TIGD3 TIMM23 TMEM147 UBAP2 ZDHHC5 ZGRF1

Column: ABR-13-34_Suppl1.pdf-234-BCAP31
Genes (43): ACTR5 ADAM10 B3GNT2 BROX CBX2 CNOT11 DAP3 DENR F12 FUCA2 GNL3 GPSM2 GSTO1 H3-3A HSP90AA1 KCNJ2 LAMC2 MRPS17 NSDHL OTULIN PAQR4 PDSS1 PIF1 PPIH PPME1 PPP4C PSME4 PTP4A1 PUS1 RAD1 RPP40 SLC35D4 SSBP1 TAF2 TDP1 TEX10 TPM3 TTC9C TWNK TXNDC9 UCHL5 VOPP1 WDR12

Column: ABR-13-34_Suppl1.pdf-235-MTG2
Genes (43): ARPC5L ATP5MF BARD1 CCDC77 CENPK CEP78 CHCHD2 DARS2 DDX52 EFNA3 FAM111B FCGR3A FRMD8 GNPDA1 GPATCH4 H2BC11 HSP90AB1 IARS2 KCMF1 LACTB LIN54 MEMO1 MMP3 MTERF3 NFE2L3 NFYA NOL11 OSGIN2 OTUD6B PA2G4 PAFAH1B2 PDXK PRELID3B RBM8A RHNO1 SAAL1 SF3B4 SLC16A13 TAX1BP1 TCF19 TESMIN YWHAE ZNG1F

Column: ABR-13-34_Suppl1.pdf-236-RAP2C
Genes (41): AEN ANAPC1 ANAPC7 BZW2 C18orf54 CCAR1 CDK5 CENPM CGAS CLDN7 CPSF2 CXCL16 DEPDC1B FBXO28 GID8 HASPIN HMMR HNRNPAB KCTD5 KNOP1 LSM14B MRPL14 MRPL18 NMI NOC2L PI3 PTDSS1 PTGES3 RPF2 RPRD1B SAC3D1 SLC25A22 SLC25A32 SNRNP40 SPAST SRXN1 SYNCRIP TAF4 UHMK1 WDR75 ZNF281

Column: ABR-13-34_Suppl1.pdf-237-MTHFD1
Genes (44): ABRACL AMMECR1 ATP6V1C2 AVL9 BCL2L12 CBFB CDC25B CHAF1A DNAJA1 DUS4L EFNA4 ERG28 EXOSC9 FANCL GEN1 H3C10 HAUS8 METTL2B MRPL50 MXD3 NAT10 NEURL3 NUDT15 PARP1 PBK PLAUR PLOD1 PTCD1 RBBP8 RHEBL1 RMI2 RPN1 S100A10 SAPCD2 SLC3A2 TMEM33 TOMM5 TONSL TRIAP1 VRK2 WDR43 ZFP64 ZNF207 ZNF267

Column: ABR-13-34_Suppl1.pdf-238-ZNG1C
Genes (37): AZIN1 BCL2L1 CEP85 CHTF18 DCAF12 DIABLO DNMT3B EBNA1BP2 EIF2S2 EXOSC2 GBA1 GLE1 HAUS2 HPSE KRT80 LIMK1 MALSU1 MRPL19 MRPL3 NCBP2 NONO OSBPL3 PGAM5 POMP PSPH PTRH2 RALY RANGAP1 SLC2A1 SLC52A2 SLC71A2 UBE2A UHRF1 VAV2 VCP WDR5 YRDC

Column: ABR-13-34_Suppl1.pdf-239-CXCL6
Genes (39): BANF1 BORA CCT7 CD80 CDCA8 CDK16 CEMIP CEP43 CHORDC1 CPNE1 DDX27 DNAAF5 DPM1 EIF4A1 FAF2 G3BP1 GALNT1 GINS2 GRPEL2 IRAK2 MMP11 NUP205 PDRG1 POLB PRKDC PSMB4 PSME3 PSMG3 PTBP1 PTBP3 RNF114 RRP36 RTKN2 SLC38A7 SNRPA1 TK1 TMEM138 TTI1 USP14

Column: ABR-13-34_Suppl1.pdf-240-SF3B3
Genes (44): ALG8 ARL6IP6 ASF1B ATAD3A CCDC138 CCDC86 CCZ1 CDK5RAP1 CDT1 COL11A1 CPOX CSTB CTSA CXCL3 EIF5AL1 EMC8 FLAD1 HAT1 HMBS LACTB2 LRFN4 MEX3A MRTO4 MSMO1 MTX1 NASP OTX1 PCLAF PGM2 PLK1 PRPF19 PSMA2 RBM34 RRP1 TASOR2 TIGAR TIPRL TNFRSF12A TTK TTYH3 UCK2 WRNIP1 XPOT ZC3H15

Column: ABR-13-34_Suppl1.pdf-241-SNRPC
Genes (43): AHSA1 BRIP1 CAPRIN1 CCDC150 CHEK2 COP1 CYB5B GJB2 HSD17B7 HSPE1 IPO4 MKI67 MOCOS NDC1 NFKBIE NKRF NXT1 PAK2 PDP1 PMAIP1 PNO1 POC1A POLD2 PRR19 RHOV RNFT2 RPL7L1 RRM2 SASS6 SNRPB2 SRPK1 SUV39H1 TEAD4 TOMM34 TRIM59 TSN UPP1 UTP18 VMA21 VTA1 XPR1 ZMYND19 ZWINT

Column: ABR-13-34_Suppl1.pdf-242-MOB1A
Genes (42): ASCC3 ATP11A ATP13A3 BUD23 CDCA2 CENPA CLN6 COA6 DHX15 ENOPH1 FANCD2 GATC GMNN GPATCH2 IQGAP3 JPT2 LYAR MAGOHB MMP12 MRPL47 MTPAP MYBL2 NRDC NSD2 NUP58 PCSK9 PIGW PPM1G PSMB5 RAD18 RP2 SEH1L SFXN1 SNRPE SRP9 TARS1 TDG TIMM8A TIPIN TRPM2 WDR4 XRN2

Column: ABR-13-34_Suppl1.pdf-243-GABPB1
Genes (44): ATIC BAMBI BAZ1A BLM BRCA2 CCT4 CCT8 CIMIP2A CNIH4 CSTF1 DDX39A DNMT1 EIF2S1 EME1 ESPL1 FDPS GINS3 GLRX2 GNAI3 HEATR1 HNRNPC HSPD1 ITPA KIF22 KLC3 MTHFD2 NIFK P3H4 PGM2L1 POLA2 POLE3 PON2 POP1 PSMA4 PSMA5 PSMG1 SLC20A1 SNRPG SPC25 TOMM40 TROAP YKT6 YWHAZ ZNF200

Column: ABR-13-34_Suppl1.pdf-244-DNAJC2
Genes (41): ACAT2 AJUBA ALG3 BIRC5 BUB3 CCNB2 CDC45 CKLF CLPB CTSB DCBLD1 DERL1 DLGAP5 DNA2 DNAJC9 EDEM2 GART HNRNPK LPGAT1 LRR1 MSH2 MSL3B MTCH2 NOL10 NUDT5 OIP5 PAFAH1B3 PMCH PNPT1 PPAT PSMA6 PSMC4 QTRT2 RANBP1 SSB STRIP2 TCP1 TMEM41A TOPBP1 UMPS URB2

Column: ABR-13-34_Suppl1.pdf-245-CDC20
Genes (46): ACTR3 ALYREF AP2S1 CCL20 CCNE1 CCZ1B CDC123 CDC7 COA7 CXCL8 DDX31 DEPDC1 DHCR7 DNAJB11 DYNC2I2 E2F7 EIF5A ELOC GK GSTCD HELLS KIF11 MCM7 ORC1 PFDN2 PKMYT1 PLOD3 PLPPR3 PRPF40A PSMB3 PSMD2 PVR RNASEH2A RNF149 RPA3 RRM1 SEC61A2 SGPL1 SMC2 SNRPF SSRP1 TMEM165 TPI1 TUBG1 UTP6 WDR76

Column: ABR-13-34_Suppl1.pdf-246-CLEC5A
Genes (42): AURKB BUB1B CALR CAPZA1 CCNB1 CCSAP CDC6 CENPQ CEP55 COLGALT1 CPSF3 ENTR1 ERCC6L EZH2 FANCG KIF18B KIF20B KNL1 MCM2 MCM4 MND1 MORF4L2 MRPL13 NEIL3 NELFCD NUCLEOLIN NUP37 NUSAP1 PAK1IP1 PHF14 POLQ RAB22A RBBP5 RBM12 RPN2 SKA3 SLC39A1 TEX30 TIMM17A TUBB4B UBA6 ZNF367

Column: ABR-13-34_Suppl1.pdf-247-CENPU
Genes (46): C4orf46 CDK1 CTPS1 DCLRE1B DDX56 EIF3B FANCB FASTKD4 FASTKD5 GGH GPN1 H2AX HMGB2 IL1RAP IL32 KIF18A KIF24 KNTC1 LMNB1 LSM12 MIS18A NEK2 NOP56 NOP58 NRAS NUP155 ODF2 PLAU PLEKHA8 POLD1 POLE2 PSMA3 PSMD13 PUS7 RCC1 RFC5 RFWD3 RUVBL1 SKP2 SNX8 TACC3 TBC1D31 TBC1D7 TFRC TOP1 TUBB

Column: ABR-13-34_Suppl1.pdf-248-CXCL1
Genes (42): APLN CCT2 CDC25A CENPH CSTF3 CYRIB DKC1 ESM1 EXOSC3 FOXM1 H2AZ1 HSPA5 HUS1 KIFC1 LDHA LIN9 MELK MGME1 NAA20 NIP7 NUP62 PAICS PATL1 POLR1C PPP1R14B PSMB7 PSMC2 PSMD12 PTTG1 RAE1 RECQL4 SGO1 SKA1 SLBP SMG5 TEDC2 TFDP1 TGIF1 TRIB3 TUBA1B TUBA1C UBE2C

Column: ABR-13-34_Suppl1.pdf-249-FBXO5
Genes (45): ACTL6A AIMP2 ARPC5 ASPM ATAD5 BRCA1 CDC25C CDCA3 CKAP5 DSN1 DTYMK EFTUD2 EIF6 ERO1A EXO1 GAPDH GINS4 GTSE1 HMGB3 HROB IL11 INTS8 ISG20L2 KIF15 KIF20A MCM8 MMS22L MPLKIP NCAPD2 NCAPH NT5DC4 ORC6 PARPBP PPP4R2 PRR11 RAB5IF RAD51 RBL1 S100A11 SMC4 SQLE SRSF1 TFG TOP2A TTF2

Column: ABR-13-34_Suppl1.pdf-250-CKAP2L
Genes (45): ATP6V1C1 BUB1 CACYBP CCNA2 CCNE2 CDKN3 CNOT9 CSTF2 DBF4 DDIAS DHX9 DTL EIF1AD FAM91A1 GNL2 HJURP HNRNPU HSPA14 KIF4A MASTL MRPL17 NOP2 NSUN2 NUDT1 NUF2 NUP107 PIGU PLK4 POLR2D PSMA7 RAD21 RAD51AP1 RUMY2 SHCBP1 SNRPD1 SPAG5 SPC24 STIL TRAIP TRMT6 TYMS USP39 WDR62 XPO5 XRCC2

Column: ABR-13-34_Suppl1.pdf-251-MTFR2
Genes (43): ADRM1 ANP32E AURKA BID BRIX1 C8orf76 CENPE CENPF CLSPN DCAF13 DPY19L1 E2F1 ENO1 FBXO45 FIGNL1 GARS1 GINS1 INCENP KIF14 KIF23 KNSTRN LCTL LMNB2 LRP8 MAD2L1 MCM10 MRGBP MRM2 MTHFD1L MZT1 NANP NCAPG NDC80 PIMREG PPIA PSRC1 RCC2 RFC2 SPDL1 TPX2 TRAF2 XPO1 ZWILCH

Column: ABR-13-34_Suppl1.pdf-252-DONSON
Genes (45): ABCE1 C5orf34 CCNF CDCA5 CENPI CENPN CHAF1B CHEK1 CIP2A CKAP2 CKS2 ECT2 FEN1 FIRRM GGCT GLA HDGF ILF2 KIF2C MCM3 MCM6 MTBP NAA15 NME1 NUDCD1 PCNA PKM PPIL1 PRC1 PSMA1 PSMB2 RABIF RAD54L RAN RFC3 RFC4 SLC16A3 SNRPB SPRTN STX6 TICRR TIMELESS TRIP13 WDHD1 YTHDF1

Column: ABR-13-34_Suppl1.pdf-253-ANLN
Genes (38): ATAD2 BYSL CBX3 CCT3 CCT5 CCT6A CDCA4 CDK2 CENPL CENPW CKS1B CSE1L DSCC1 E2F3 FANCI GTPBP4 INTS7 KPNA2 KPNB1 NCAPG2 PACC1 PGK1 PRIM2 PRPF4 PSMD11 PSMD14 RACGAP1 RIPK2 RUMY1 RUMY3 RUMY4 SET SGO2 STIP1 STMN1 SUV39H2 UBE2S UBE2T

Column: ABR-13-34_Suppl1.pdf-254-U2AF1
Genes (20): AGER AKAP8L ATP6V1G2 CTRL DDX39B DNAAF1 DPH7 EFCAB8 HNRNPH1 LUC7L NASP NPIPB12 NPIPB9 PRKRIP1 PRPF3 RRP1 SAFB SNRNP70 THOC1 ZBTB17

Column: ABR-13-34_Suppl1.pdf-256-RBM26
Genes (32): ACIN1 AGAP4 ANAPC4 AP4B1 BRICD5 CCNL2 CDK5RAP3 CENPT CEP131 CEP95 CRYGS CXXC1 DMAP1 KAT2A KLHDC4 KRI1 MCM3AP MDM4 METTL21C METTL3 NPFF NPIPB4 PIDD1 PNN SAFB2 SETD4 SPG7 TAFAZZIN VCPKMT ZC3HC1 ZNF26 ZNF692

Column: ABR-13-34_Suppl1.pdf-257-AGAP7P
Genes (33): BCS1L C3orf62 CCDC73 CCM2 CDRT4 CWC25 CWF19L1 DALRD3 EXOSC8 HAUS7 HNRNPD IRF3 LY6G5B MYO18A NPIPB13 NPIPB3 NPIPB5 NRDE2 NSUN6 ORMDL1 PROCA1 PSMC5 RP9 SFPQ SRSF4 SRSF7 TBC1D3 TBC1D3C TBC1D3L TMEM81 TTC4 XRCC3 ZNF133

Column: ABR-13-34_Suppl1.pdf-258-SNORA70
Genes (34): AARSD1 ANAPC2 ANAPC7 C18orf21 CHKB EXOSC9 FAM156A FAM193B GNRH1 GRIPAP1 ING5 LRRC39 PRPF39 QTGAL RAD52 RBM17 RBM25 RBM4 RBM6 RPAIN RSRC2 SART1 SETD6 SIRT3 SRRT SUGP1 SUPT7L TBC1D3D TUT1 USP50 WDR27 ZNF700 ZNF814 ZNF839

Column: ABR-13-34_Suppl1.pdf-259-SNORD35A
Genes (34): AAAS ABCD4 ARL16 ATG4B ATXN7L2 CDK3 CDK5RAP1 CENATAC CLDND2 DDX56 DGCR8 FUS HNRNPDL KCNH3 METTL17 MSS51 NOSIP PKD1L1 PRPF31 RAB24 SDR39U1 SFSWAP SNRNP35 SRSF11 TAF15 TBC1D3E TRMT1 UBE2G2 UPF3A USF1 YJU2B ZC3H8 ZNF182 ZNF202

Column: ABR-13-34_Suppl1.pdf-260-UBXN1
Genes (32): ACYP1 ANKZF1 B3GAT3 B3GNT4 CFAP298 CHMP4A CNBD2 DOC2A ERVK3-1 FAM156B FKBP3 HSPBAP1 INTS11 LYG1 P2RY11 PAXBP1 PMF1 POLG2 PPOX RBM10 RBM28 RBM39 RBMX RSKR SRSF2 TAS2R20 TBC1D3G TCIRG1 TOP3B YJEFN3 ZNF212 ZNF232

Column: ABR-13-34_Suppl1.pdf-261-LOC112267
Genes (29): CCDC59 CCS CDC37 DUS2 GPS2 HMGN3 LENG1 MTF2 MTIF2 NGDN OSGEP PLA2G4B PPP2R3B PPWD1 QTRT1 RPP30 RWDD3 SKIC2 SPAG7 TAF6L TBC1D3H TBC1D3I THUMPD2 TSSK3 TTC21A UCN WRAP53 ZGPAT ZNF266

Column: ABR-13-34_Suppl1.pdf-262-KIAA1656
Genes (33): ADAT2 ANP32B ATAD3B ATP2A1 BCL2L12 CCDC14 CFAP70 CHRNA10 DRG2 EFCAB10 EIF2B1 EIF2B4 ENO3 FAHD2A KPTN KYAT1 LAS1L LTB4R MRAP MRM3 MRPS31 PMPCA RBM5 SASS6 SLC25A28 TBC1D3B TBP TEPSIN TMEM86B TP53I13 ZAR1 ZGLP1 ZNF276

Column: ABR-13-34_Suppl1.pdf-263-ZNF682
Genes (32): AMY2B ARL6IP4 BANP C1orf52 CCDC183 CDC16 CLASRP CRB2 D2HGDH ERMARD FAM229A GLMN GPAT4 HMCES HMGN1 IK KLKB1 LSMEM1 MRPL28 NDUFV3 NUDT17 POFUT2 SAP25 TAF1C TCERG1 TMEM138 UCP3 UTP6 WDR54 WDR74 WTAP ZNF226

Column: ABR-13-34_Suppl1.pdf-264-TBC1D3K
Genes (27): ALG13 ANKS3 COG4 DCAF15 ENTR1 FANCL GEMIN2 GTF2H4 HDAC6 ILKAP IZUMO4 KANSL2 MMS19 MRPL39 MSANTD2 NEIL1 POLR2G PROX2 SARNP SCLT1 SRSF6 SUPV3L1 TRMU USPL1 WDR38 ZACN ZNF18

Column: ABR-13-34_Suppl1.pdf-265-CDK10
Genes (35): BRD9 CCDC17 DDX51 DDX55 DHPS EXOSC2 EXOSC7 FBF1 GNB3 GOLGA8B GTF3C6 HAUS1 HNRNPH3 MIIP MITD1 MRPL20 MYH3 PAXX POP5 PRPF6 RBFA RPS20 SAPCD1 SF3A3 SYCE2 TAF11 TELO2 TIAL1 TNFRSF25 TTC32 WDR33 ZBED5 ZBTB25 ZCCHC18 ZNF875

Column: ABR-13-34_Suppl1.pdf-266-SNORD68
Genes (36): AGAP5 ARIH2 BRF1 CAPN3 CDK9 CIMIP2A COMMD4 DBF4B DCDC2B DZANK1 EMC9 FAM50A FRA10AC1 FTSJ3 HRAS INO80E ITIH4 MED6 MSANTD1 MSTO1 PELP1 PLRG1 PRMT1 PSMB6 REX1BD RPL24 SFI1 SLC25A29 SPOUT1 SURF2 TAF5 TIMM22 TRIR WDR83 ZNF337 ZNF397

Column: ABR-13-34_Suppl1.pdf-267-NDUFAF7
Genes (39): ABHD1 ATG16L2 BACC1 CCDC78 CCNL1 CEP43 CFAP119 CIAO3 CLK3 CPSF4 EIF2B5 EML3 EXOSC10 GATD3 GGNBP2 HARS1 HAUS3 HAUS4 HNRNPM KATNAL2 LUC7L3 MARK3 MTRFR NAA38 NDUFB8 NFKB2 ODF2 PCNT PHKG2 PRPF38B RPL17 SF3B2 SPSB3 TMA7 TRMT2A UBAP1L VPS16 ZNF224 ZNF432

Column: ABR-13-34_Suppl1.pdf-268-CLK4
Genes (33): CARS2 CERS5 CSAD CTBP1 CYP2D7 DXO EGFL8 FSD2 IFT43 IQCB1 KLHL17 LRRC46 NDUFAF6 NUDC PCID2 PHPT1 PIN4 PRSS53 PTOV1 PWP2 RNASEH2C SEC61A2 SERPINE3 SLC68A1 SLIRP SLX9 SUGP2 TARDBP TEX30 TUBD1 ZNF544 ZNF76 ZNHIT3

Column: ABR-13-34_Suppl1.pdf-269-SNORD38B
Genes (32): ANKRD13D ARFRP1 BRD8 CLDN22 DONSON DYNLT2 FOXRED1 GOLGA8A KCNAB3 METAP1D MTA1 NARF NEDD8 NKTR OTUB1 PHF11 PIH1D1 PLA2G6 POMT1 PPIH PQBP1 PSMC3 RBM19 RPL18 SETDB1 SPDYA SREK1 TIMM10 TRNAU1AP ZNF23 ZNF514 ZNF821

Column: ABR-13-34_Suppl1.pdf-270-TSSC4
Genes (32): C9orf78 CCDC12 CEMP1 COA1 COQ10A CPSF7 DCP2 DNHD1 DPP7 E4F1 EEF1D ERH ERMN HEXD ISY1 ISYNA1 LRP2BP MRPS21 MRPS5 MST1 NAP1L4 NEURL4 PIAS2 PMS1 RPS15 SATL1 SCNM1 SEC31B TENT4A UCKL1 XAB2 ZNF44

Column: ABR-13-34_Suppl1.pdf-271-RNF8
Genes (35): AIP ASPSCR1 CAPN10 CENPP CHCHD7 CWC15 CXorf65 DDX39A DHX38 DNLZ ELOF1 FAM76B FNBP4 IMMP1L LCAT LDB3 LMBR1L MAMDC4 MAPK8IP3 MRPS9 MTERF3 NUP43 NUP54 PGAM2 RMP64 SECISBP2 SLC7A6OS SLTM SNRPA1 SRSF5 THYN1 TIPE2 WDR97 ZGRF1 ZNF404

Column: ABR-13-34_Suppl1.pdf-272-MIR1909
Genes (28): ARHGAP27 ASIC3 AURKC C1orf159 CFAP73 COPS7B CPSF4L DCAF16 DNAH17 FMC1 HAUS5 HDAC8 LAMTOR4 MRFAP1L1 NAT9 NVL PARP2 PMS2 PNISR PSMC6 PTPN2 SNAPC4 SPATC1L SPRN STX16 SUGT1 UBXN11 ZNF691

Column: ABR-13-34_Suppl1.pdf-273-ZNF638
Genes (37): ARHGEF1 CMC2 ELP2 ELP6 ERCC3 EXOSC1 FAM111A FANCA HDAC3 HDGFL2 KIN LAT LETMD1 LTV1 LUC7L2 MRPL40 MRPL55 NCBP2AS2 NOP56 NPIPB2 NUDT1 ODF2L OGFOD2 PAF1 PAN2 PDE7A PSME3IP1 RANGRF RBX1 RHOT2 RNASEH2B SERHL2 SIAH1 TMEM234 U2AF1L4 WDR83OS ZNG1E

Column: ABR-13-34_Suppl1.pdf-274-NXF1
Genes (36): ALYREF ASXL1 AUP1 C1orf35 CCAR1 CLK1 CROCC CTU2 DUSP12 GCNA KIF22 LENG8 MATCAP1 MTRF1 NBPF11 NDUFAF8 NPIPA5 NRF1 PHF23 PLGLB2 PSMB1 PSMD13 PTDSS2 QRICH2 RAD9B REC8 RNF25 RPL36AL SGF29 SRA1 STX8 TAF1D TOP6BL TTLL3 TVP23A YBEY

Column: ABR-13-34_Suppl1.pdf-275-LCDR
Genes (35): ADCK1 ALKBH6 BLMH CMC1 DDX41 DNAJC17 FCHSD1 GATB GIGYF1 ILF3 LSM3 MAN2C1 MRPS25 MYL5 NCAPH2 NDUFA13 NPIPB8 NUDT13 PPAN PTCD1 SAP30BP SELENOO SIVA1 SNF8 SNRPF SPDYE1 SRSF3 SUB1 TIMM44 TMEM175 UIMC1 ULK3 USP40 WDR59 ZNF195

Column: ABR-13-34_Suppl1.pdf-276-PCGF3
Genes (33): ANAPC5 ANXA2R APBB3 BAIAP3 C20orf204 CDK5R1 CHTF18 CLVS1 DIABLO EED ETFB GPHRB IDI2 LOC728743 MRPL18 MRPL46 MTA2 NDUFS5 NPIPA1 NPIPB6 PGGHG PLGLB1 PRDM15 RABGGTB SLC25A18 SNRPE STK25 SYCE1L TIMM9 TRIM74 UQCC3 ZBTB48 ZNF335
